Source: Rummagene, which extracts columns of genes from supplementary tables. Genes are given as human symbols even where the study used another organism, and not in the table's order.

Genes (294): ABCB9, ADAMDEC1, ADAMTS8, ADCYAP1, ADGRF1, ADGRL2, ADRA1A, ADRA1D, AFF2, AIM2, AKR1C2, ALDH3B2, ALKAL2, ALPK2, AMPD3, AMY1B, AMY1C, AMY2A, AMY2B, ANKRD29, ANLN, AOC3, ARHGAP40, ARHGEF26, AVPR2, BCL2L15, BHLHE22, BICDL1, BIRC5, BLM, BLNK, BTLA, BUB1B-PAK6, C1QTNF6, C1orf115, C9orf153, CACNA2D3, CADM3, CAV2, CAVIN2, CBLN3, CCBE1, CCL19, CCL22, CCNB2, CCR7, CD180, CD19, CD1C, CD1E, CD22, CD27, CD28, CD38, CD79A, CD79B, CDC6, CDCA2, CDCA7, CDH19, CEACAM3, CHL1, CHST15, CLDN5, CLEC17A, CLIC5, CLSTN3, COCH, COL19A1, COL6A6, COL8A2, COL9A1, COMP, CPNE5, CPNE7, CPXM1, CPZ, CRB2, CST4, CTSE, CX3CR1, CXCL13, CXCR4, CYP1B1, CYP3A7, DCANP1, DNAJB2, DOCK10, DSP, E2F5, E2F8, EDNRB, EGR1, EGR3, ENHO, ENTREP2, EPAS1, ESPN, EXO1, F2, FAM43B, FCGBP, FCRL2, FCRLA, FDCSP, FGD6, FMO2, FUT1, FYB2, GABBR1, GALNT13, GDF10, GDF5, GEM, GGCT, GGCX, GJB2, GNG11, GNG4, GPC3, GPER1, GPM6A, GPR183, GPR37, GPR82, H2AB3, HAVCR1, HELLS, HEY1, HIGD1B, HLA-DQB2, HNF4G, HOXA4, HOXB2, HYAL1, IGSF10, IKZF3, IL20RA, IL22RA2, IL37, INMT, ITGA11, ITM2C, JPT2, KCNK3, KCNQ3, KCTD16, KHDRBS2, KIAA0408, KIR2DS3, KLF15, KRT16, KRT18, LAMA3, LAMC3, LAX1, LEF1, LIMCH1, LMNB1, LOC102724971, LOXL1, LRRC49, LRRTM4, LTB, MANEAL, MB, MCOLN3, MICALL2, MMP11, MMP12, MS4A1, MUC21, MYLK, NABP1, NALF1, NCKAP5, NEBL, NIBAN3, NME1-NME2, NMNAT2, NPNT, NR4A3, NT5E, NTF4, NUSAP1, OCIAD2, OTULINL, OVOL1, P2RY10, PAPLN, PARP1, PAX5, PCLAF, PCSK6, PDGFRL, PDK1, PDZD2, PGF, PIM2, PIP5K1B, PKIA, PLEKHA1, PLEKHG7, PLEKHH2, PLEKHN1, PLVAP, PLXDC1, PMCH, PNOC, POU2AF1, PRDM5, PRKCE, PRKG2, PRX, PTGES, PTGFRN, PTPN21, RALGPS2, RASAL1, RBP2, RGS1, RGS17, RHBDL2, RNF207, RPRML, RUNX2, RXRG, SAPCD2, SCN1A, SCN4B, SEMA6A, SERPINH1, SEZ6L2, SLC16A9, SLC26A5, SLC2A12, SLC38A11, SLC41A2, SLC5A9, SLC7A5, SLCO1A2, SPAG4, SPIB, SPINK13, SPP1, SPSB1, STEAP1, STK32A, STK32B, STMN2, STON1-GTF2A1L, SYNDIG1, SYNJ2, SYTL2, TAL1, TBX2, TBX3, TEDC2, TENM4, TENT5B, TFAP2A, TLR10, TMEM266, TMEM62, TNFRSF13C, TOP2A, TRAF5, TRIM59, TRMT9B, TSHZ2, TSPAN7, TTBK1, TTLL7, TYMS, UBE2C, UBE2QL1, UNC5CL, UPK3B, VEGFD, VPREB3, VSIG10, WASF3, WASHC1, WFS1, WHRN, WNT10A, XAGE3, XDH, XRCC2, YIF1B, ZFP69B, ZNF385D, ZNF697, ZWINT
Column: mmc3.xlsx-Table_S2-comp1_case_vs__con_FC2-Unnamed_17; mmc10.xlsx-Table_S9-correxpress_result_cor-Unnamed_1

Genes (24): ADGRF1, BLNK, CD19, CD1E, CLIC5, COL19A1, CXCR4, EPAS1, FDCSP, FMO2, GPR82, KHDRBS2, MANEAL, NCKAP5, NPNT, PAX5, PDK1, SCN4B, SEMA6A, TBX2, TBX3, VSIG10, ZFP69B, ZNF385D
Column: mmc15.xlsx-Table_S14-summary_cis-Unnamed_2; mmc15.xlsx-Table_S14-summary_cis-Unnamed_13

Genes (13): BLNK, CD19, CD1E, COL19A1, CXCR4, EPAS1, FMO2, NPNT, PAX5, PDK1, SCN4B, TBX3, ZFP69B
Column: mmc17.xlsx-Table_S16-CISPCs_AllenrichKEGG-Unnamed_7; mmc17.xlsx-Table_S16-CISPCs_AllenrichKEGG-Unnamed_8

Genes (68): ADGRF1, AMY2B, ARHGEF26, BCL2L15, BIRC5, BLM, C1QTNF6, CAV2, CCBE1, CCL22, CD180, CD22, CD28, CD38, CDC6, FGD6, FMO2, FUT1, GDF5, GGCX, GNG4, GPR82, HLA-DQB2, IKZF3, INMT, ITGA11, JPT2, KCNK3, KRT16, LAMC3, LAX1, LRRC49, MUC21, MYLK, NABP1, NALF1, NIBAN3, OCIAD2, OTULINL, PAPLN, PAX5, PCLAF, PDK1, PLEKHA1, PLEKHH2, PLXDC1, POU2AF1, PTGES, RGS17, RHBDL2, RNF207, SERPINH1, SLC41A2, SPIB, STK32A, TAL1, TENM4, TNFRSF13C, TRAF5, TRIM59, TRMT9B, TSHZ2, TTLL7, VSIG10, WHRN, XDH, XRCC2, ZNF385D
Column: mmc18.xlsx-Table_S17-summary_trans-Unnamed_13

Genes (27): AMY2B, ARHGEF26, BIRC5, BLM, CAV2, CCL22, CD22, CD28, CD38, CDC6, FMO2, FUT1, GDF5, GGCX, GNG4, INMT, ITGA11, KCNK3, KRT16, LAMC3, MYLK, PAX5, PDK1, PTGES, TNFRSF13C, TRAF5, XDH
Column: mmc20.xlsx-Table_S19-transPCs_AllenrichKEG-Unnamed_7; mmc20.xlsx-Table_S19-transPCs_AllenrichKEG-Unnamed_8

Genes (13): ADAMTS8, ADRA1D, AKR1C2, BLNK, CD1E, CLIC5, EDNRB, EGR1, NCKAP5, PRX, PTPN21, SCN4B, TBX3
Column: mmc21.xlsx-Table_S20-lncRNA_TF_mRNA_result-Unnamed_1; mmc21.xlsx-Table_S20-lncRNA_TF_mRNA_result-Unnamed_4; mmc22.xlsx-Table_S21-TFPCs_AllenrichGO-Unnamed_7; mmc22.xlsx-Table_S21-TFPCs_AllenrichGO-Unnamed_8

Genes (250): AR, ASCL1, ATF2, ATF4, ATF7, BACH1, BACH2, BARX2, BATF, BATF3, BCL6, BHLHE40, CDX2, CEBPA, CEBPB, CEBPD, CEBPG, CLOCK, CREB1, CREB3L1, CREM, CTCF, CTCFL, CUX1, DUX4, E2F1, E2F4, E2F6, EBF1, EBF3, EGR1, EGR2, EGR3, EHF, ELF1, ELF2, ELF3, EOMES, ERF, ERG, ESR1, ESR2, ESRRA, ETS1, ETV1, ETV4, ETV5, ETV6, FLI1, FOSL1, FOSL2, FOXA1, FOXA2, FOXA3, FOXH1, FOXK1, FOXK2, FOXO3, FOXP1, GABPA, GATA1, GATA2, GATA3, GATA4, GATA6, GLI2, GMEB2, GRHL1, GRHL2, HAND2, HES1, HES2, HIF1A, HINFP, HLF, HMBOX1, HNF1A, HNF1B, HNF4A, HNF4G, HOXA13, HOXA2, HOXA4, HOXA6, HOXA9, HOXB13, HSF1, IKZF1, IRF1, JUN, JUNB, JUND, KLF10, KLF11, KLF13, KLF14, KLF15, KLF16, KLF17, KLF3, KLF4, KLF5, KLF6, KLF9, LEF1, LHX2, MAF, MAFF, MAFG, MAFK, MAX, MAZ, MEF2A, MEF2C, MEIS1, MEIS2, MGA, MITF, MIXL1, MLX, MNT, MXI1, MYB, MYC, MYCN, MYF5, MYOD1, MYOG, MZF1, NEUROD1, NEUROG2, NFATC3, NFE2, NFIB, NFIC, NFIL3, NFKB2, NFYA, NFYB, NFYC, NKX3-1, NR2C1, NR2C2, NR2F1, NR2F2, NR3C1, NR4A1, NRF1, OSR2, OTX2, PAX5, PAX6, PAX7, PBX2, PBX3, PDX1, PHOX2B, PITX3, PKNOX1, POU2F2, POU3F2, POU5F1, PPARD, PRDM1, PRDM4, RBPJ, RELA, RELB, REST, RFX1, RFX2, RFX5, RUNX1, RUNX2, RUNX3, RXRB, SCRT1, SCRT2, SIX1, SIX2, SMAD3, SMAD5, SNAI2, SOX10, SOX13, SOX2, SOX4, SOX9, SP1, SP2, SP3, SP4, SPDEF, SPI1, SPIB, SREBF1, SRF, STAT1, STAT3, TBX21, TBX3, TBX5, TCF3, TCF4, TCF7, TCF7L1, TCF7L2, TEAD1, TEAD3, TEAD4, TF, TFAP2A, TFAP2C, TFAP4, TFDP1, TFE3, TGIF2, THAP11, THRB, TP53, TP63, TP73, TWIST1, USF1, USF2, VDR, VEZF1, XBP1, YY1, ZBTB14, ZBTB26, ZBTB33, ZBTB6, ZBTB7A, ZBTB7B, ZEB1, ZKSCAN1, ZNF140, ZNF148, ZNF24, ZNF263, ZNF317, ZNF341, ZNF384, ZNF449, ZNF528, ZNF652, ZNF740, ZSCAN29, ZSCAN4
Column: mmc21.xlsx-Table_S20-lncRNA_TF_mRNA_result-Unnamed_5

Genes (7): ADRA1D, AKR1C2, BLNK, CD1E, EDNRB, EGR1, TBX3
Column: mmc23.xlsx-Table_S22-TFPCs_AllenrichKEGG-Unnamed_7; mmc23.xlsx-Table_S22-TFPCs_AllenrichKEGG-Unnamed_8

Genes (237): ABCB9, ADAMTS8, ADCYAP1, ADGRF1, ADGRL2, ADRA1A, ADRA1D, AFF2, AIM2, AKR1C2, ALDH3B2, ALKAL2, ALPK2, AMY1B, AMY1C, AMY2B, ANKRD29, ANLN, AOC3, ARHGAP40, ARHGEF26, AVPR2, BCL2L15, BHLHE22, BICDL1, BIRC5, BLM, BLNK, BTLA, BUB1B-PAK6, C1orf115, C9orf153, CACNA2D3, CADM3, CAV2, CAVIN2, CCBE1, CCL19, CCL22, CCNB2, CCR7, CD180, CD19, CD1C, CD1E, CD22, CD27, CD28, CD38, CD79B, CDC6, CDCA2, CDCA7, CEACAM3, CLDN5, CLEC17A, CLIC5, COCH, COL19A1, COL6A6, COL9A1, COMP, CPNE7, CPXM1, CPZ, CRB2, CST4, CTSE, CX3CR1, CYP1B1, CYP3A7, DCANP1, DNAJB2, DOCK10, DSP, E2F5, E2F8, EDNRB, EGR1, EGR3, ENHO, ENTREP2, EPAS1, ESPN, EXO1, FAM43B, FCGBP, FCRL2, FCRLA, FMO2, FUT1, FYB2, GABBR1, GALNT13, GDF10, GDF5, GGCT, GJB2, GNG11, GNG4, GPC3, GPER1, GPM6A, GPR37, GPR82, H2AB3, HEY1, HIGD1B, HLA-DQB2, HNF4G, HOXA4, HOXB2, HYAL1, IGSF10, IKZF3, IL20RA, INMT, ITGA11, ITM2C, KCNK3, KCNQ3, KCTD16, KHDRBS2, KIR2DS3, KLF15, KRT16, LAMA3, LAMC3, LAX1, LEF1, LIMCH1, LOC102724971, LOXL1, LRRC49, LRRTM4, LTB, MB, MMP11, MS4A1, MUC21, MYLK, NABP1, NALF1, NCKAP5, NEBL, NIBAN3, NMNAT2, NPNT, NR4A3, NT5E, NTF4, OCIAD2, OTULINL, OVOL1, PAPLN, PAX5, PCLAF, PCSK6, PDGFRL, PDK1, PDZD2, PIM2, PIP5K1B, PKIA, PLEKHA1, PLEKHH2, PLEKHN1, PLVAP, PNOC, POU2AF1, PRDM5, PRKCE, PRX, PTGES, PTGFRN, PTPN21, RALGPS2, RASAL1, RBP2, RGS1, RGS17, RHBDL2, RNF207, RPRML, RUNX2, RXRG, SAPCD2, SCN1A, SCN4B, SEMA6A, SEZ6L2, SLC16A9, SLC2A12, SLC38A11, SLC41A2, SLC5A9, SLC7A5, SLCO1A2, SPAG4, SPIB, SPP1, SPSB1, STK32B, STMN2, SYNDIG1, TAL1, TBX2, TBX3, TEDC2, TENT5B, TFAP2A, TMEM266, TNFRSF13C, TOP2A, TRAF5, TRMT9B, TSHZ2, TSPAN7, TTBK1, TTLL7, TYMS, UBE2C, UBE2QL1, UNC5CL, VEGFD, VPREB3, VSIG10, WASF3, WASHC1, WFS1, WHRN, WNT10A, XDH, YIF1B, ZFP69B, ZNF385D, ZNF697
Column: mmc24.xlsx-Table_S23-comp1_case_vs__con_FC-Unnamed_19; mmc30.xlsx-comp1_case_vs__con_FC2_0P0_05_l-Unnamed_19

Genes (168): ADAMTS8, ADGRF1, ADRA1A, ADRA1D, AFF2, ALDH3B2, ANKRD29, ANLN, AOC3, ARHGAP40, ARHGEF26, AVPR2, BCL2L15, BHLHE22, BICDL1, BIRC5, BLM, BLNK, BTLA, C1orf115, C9orf153, CAVIN2, CCBE1, CCL19, CCL22, CCNB2, CCR7, CD180, CD19, CD1C, CD22, CD27, CD28, CD38, CD79B, CDC6, CDCA2, CDCA7, CEACAM3, CLDN5, CLIC5, COCH, COL19A1, COL6A6, COL9A1, COMP, CPNE7, CPXM1, CPZ, CRB2, CX3CR1, CYP1B1, DCANP1, DNAJB2, DOCK10, DSP, EGR1, EGR3, ENTREP2, EPAS1, FAM43B, FCGBP, FCRL2, FMO2, FUT1, FYB2, GABBR1, GDF10, GDF5, GNG11, GNG4, GPC3, GPER1, GPR37, HEY1, HIGD1B, HLA-DQB2, HOXA4, HOXB2, HYAL1, IGSF10, IKZF3, INMT, ITGA11, ITM2C, KCNK3, KCNQ3, KHDRBS2, KRT16, LAMA3, LAMC3, LOXL1, LTB, MB, MMP11, MUC21, NABP1, NALF1, NEBL, NIBAN3, NPNT, NR4A3, NT5E, NTF4, OTULINL, OVOL1, PAPLN, PCLAF, PDK1, PDZD2, PIM2, PLEKHA1, PLEKHN1, PLVAP, PNOC, POU2AF1, PRDM5, PRKCE, PRX, PTGES, PTGFRN, PTPN21, RASAL1, RGS17, RNF207, RUNX2, RXRG, SAPCD2, SCN4B, SEMA6A, SEZ6L2, SLC16A9, SLC2A12, SLC38A11, SLC41A2, SLC5A9, SLC7A5, SLCO1A2, SPIB, SPSB1, STK32B, STMN2, TAL1, TBX2, TBX3, TEDC2, TENT5B, TMEM266, TNFRSF13C, TRAF5, TRMT9B, TSHZ2, TSPAN7, TTBK1, TYMS, UBE2C, UNC5CL, VEGFD, VPREB3, VSIG10, WFS1, WHRN, WNT10A, XDH, YIF1B, ZFP69B, ZNF385D, ZNF697
Column: mmc29.xlsx-comp1_case_vs__con_FC2_0P0_05_c-Unnamed_19

Paper: PMC11558640
